Source: Rummagene, which extracts columns of genes from supplementary tables. Genes are given as human symbols even where the study used another organism, and not in the table's order.

Genes (11): ADIPOQ CDKAL1 DHFR HHEX MTHFD1 MTHFR MTNR1B MTR MTRR PPARG SHMT1
Column: 103602.nxml-Table_2-Gene

Paper: PMC12142184
